Paper: PMC12605333
Source: Rummagene, which extracts columns of genes from supplementary tables. Genes are given as human symbols even where the study used another organism, and not in the table's order.

Column: tlcr-14-10-4235-supplementary.pdf-1-Gene
Genes (8): BRAF, BRCA2, ALK, BRCA1, AKT1, APC, ATM, EGFR

Column: tlcr-14-10-4235-supplementary.pdf-1-Gene_1
Genes (13): NRAS, PDGFRA, FGFR3, KRAS, MET, MAP2K2, KIT, MTOR, HRAS, PIK3CA, NTRK3, MAP2K1, NTRK1

Column: tlcr-14-10-4235-supplementary.pdf-2-Gene_1
Genes (6): TP53, RET, SMAD4, ROS1, PIK3CA, PTEN

Column: tlcr-14-10-4235-supplementary.pdf-3-Gene_ID
Genes (74): RPL13A, RPL12, CHCHD2, RPL27, RPS20, PFN1, RPL27A, RPS12, RPS27, SLC25A5, PTMA, RPS6, RPL36, RPL23A, RPS15, RPL37, RPS14, RPS27A, RPLP0, RPS3, RPLP2, TXN, RPL26, UBA52, RPS21, PPIA, RPL8, RPL19, RPS11, RPS2, RPS7, RPL11, NACA, GAPDH, RPL10, RPS13, RPL7A, RPS16, RPS9, RPL13, RPL39, RPS29, RPL30, RPL38, RPS8, RPL35A, RPS26, RPS28, RPL41, RPL18, RPS25, RPL24, TPI1, RPL6, RPS18, RPL7, COX6A1, RPLP1, NDUFS6, RPS19, RPS23, H3-3B, ANAPC11, RPL3, RPL35, RPL18A, RPL31, RPS15A, RPL15, RPL37A, RPS5, SNRPD2, RPL32, RPL29

Column: tlcr-14-10-4235-supplementary.pdf-3-Unnamed_0
Genes (72): RPL14, FAU, RPL9, RPL34, CD63, H2AZ1, EIF1, SNRPB, CFL1, SERF2, NDUFB2, NDUFB4, TUBA1B, SNRPD1, ATP5MC3, UQCRH, RPL17, ATP5F1B, SOD1, NME2, COXFA4, NDUFB7, ATP5F1E, ATP5PF, NDUFA1, BTF3, RPL28, ACTG1, SNRPF, UBL5, ATP5PO, LDHB, RPL4, COX4I1, ATP5MC2, EEF1G, FTH1, CRABP2, RPS17, TMA7, UQCR11, RPL21, ATP5PD, CYC1, NDUFA2, SLIRP, NDUFB9, SUMO2, COX6C, YBX1, COX6B1, COX5B, RPL10A, RPL23, PFDN5, ELOB, FTL, MIF, MRPL51, KRT18, COX7C, RPL5, RAN, EEF1A1, ATP6V1G1, BANF1, ATP5MG, OAZ1, MZT2B, RPL22, RPL36A, RPS10

Column: tlcr-14-10-4235-supplementary.pdf-4-Gene_ID
Genes (71): RPL36AL, NDUFS5, ATP5ME, COX5A, NDUFA13, MICOS10, DYNLL1, LAMTOR5, BEX3, TMSB10, AURKAIP1, BCAP31, NDUFA12, CCT5, SNRPG, EIF5A, MRPL21, EIF4A1, SNRPE, HMGN2, MRPL36, UBE2S, RPS4X, SEC61B, ENO1, RACK1, PRDX2, OST4, SRP14, SEM1, PPP1R14B, MDH2, LSM4, TLE5, POLR2L, NME1, ARL6IP4, PSMB3, RANBP1, ARPC3, LSM7, NDUFC2, SELENOH, TOMM7, HMGA1, PPP1CA, COX7A2, GUK1, BSG, CNPY2, ATP5MF, H3-3A, KRT8, EEF1B2, SRSF9, COPE, NDUFB6, H1-10, RPS24, TMEM258, NDUFA11, NDUFAF8, RPSA, NEDD8, MYL6, PKM, APRT, C19orf53, EEF1D, RPS3A, CLIC1

Column: tlcr-14-10-4235-supplementary.pdf-4-Gene_ID_1
Genes (60): ATP6V0C, PPIB, POLD2, NHERF1, MDK, HNRNPA1, PA2G4, ERH, MT2A, UBALD2, PFDN2, HMGB1, COPS9, ATP5F1D, PARK7, MRPL12, TECR, SNRPC, SLC25A6, ATP5PB, PDCD5, JPT1, SUMO1, PPDPF, PSMB7, PSMA7, VPS29, TUBB4B, LAGE3, CENPX, COX8A, MZT2A, NDUFAB1, EPCAM, EIF3K, CKS1B, C12orf57, GPX4, GSTP1, CCT7, UQCRFS1, LDHA, KRT10, SRP9, GADD45GIP1, EIF3F, EIF3H, CALM2, UBE2D2, MT1X, PSMC5, PTMS, ATOX1, JTB, SET, PSMB1, C1QBP, MLF2, CNBP, DAD1
